Paper: PMC12125721
Source: Rummagene, which extracts columns of genes from supplementary tables. Genes are given as human symbols even where the study used another organism, and not in the table's order.

Column: 12884_2025_7742_MOESM3_ESM.pdf-20-CCT5
Genes (57): C1D, STUB1, NSMCE1, TRAPPC5, AKIRIN2, ALKBH7, CLPP, DCTPP1, PDCD6, POLE4, MRPL21, NCR3, FUNDC2, MICOS13, VMA22, DPM3, SDF4, VKORC1, RNASET2, COPS8, CTSS, HIKESHI, SSB, RPA3, MGAT1, SUCLG1, PSMG2, APEX1, RBCK1, MRPL54, FDX1, C1orf122, LSM10, SF3B2, FERMT3, ARL5A, PDCD2, GGCT, POLR2C, HIGD1A, MESD, DNAJC15, SOCS1, CDC26, PSMC4, COPS3, IMP3, ZC3H15, MPST, NUDT21, CANX, PCNA, TXNDC17, MRPL22, NAA10, MGST3, AHSA1
